Paper: PMC9173729
Source: Rummagene, which extracts columns of genes from supplementary tables. Genes are given as human symbols even where the study used another organism, and not in the table's order.

Column: ijgm-15-5441.nxml--Seraut_Cluster
Caption: epithelial cells, immune cells, and stromal cells of the tumor microenvironment (Figure 1B and **Table 1**)  Cell Type of Each SubgroupC0C1C2C3C4C5C6C7C8C9C10C11C12C13
Genes (9): SUPT20H, C7, C9, C5, C6, C12orf57, C3, C2, C4A
